Gene lists read by software from the paper's tables and supplementary files (Rummagene). Names were converted to human gene symbols, whatever the organism studied; row order is not kept.

Genes (17): CCL2 CD209 CD68 CD80 CD86 CXCL10 FAP HLA-DRA IRF5 KAT2B MS4A4A PDGFRA PDGFRB ROS1 STIM1 THY1 VSIG4
Column: fbinf-02-729902.nxml--Description
Caption: TIMER2.0 analysis, INHBA expression was also highly correlated with those immune markers in BRCA (**Table 4**)  Correlation analysis between INHBA and related genes and markers of monocytes/macrophages and CAFs in GEPIA2NormalRMonocyteCD16(FCGR3A)CD86TAMCCL2CD68CD80M1 MacrophageIRF5COX2 (PTGS2)CXCL10ROS1HLA-DRAM2 MacrophageVSIG4MS4A4ACD206 (MRC1)CD209CAFα-SMA (ACTA2)FAPPeriostin (POSTN)PDGFRAPDGFRBTHY1Podoplanin (PDPN)Integrin β1 (ITGB1)Nidogen-2 (NID2)

Genes (26): CCL2 CCR7 CD163 CD209 CD68 CD7 CD80 CD86 CXCL10 HLA-DPA1 HLA-DPB1 HLA-DQB1 HLA-DRA IRF5 KIR2DL1 KIR2DL3 KIR2DL4 KIR2DS4 KIR3DL1 KIR3DL2 KIR3DL3 MPO MS4A4A ROS1 VSIG4 XCL1
Column: DataSheet1.docx-1-Gene_marker
Caption: Click here for additional data file

Genes (34): AHR BCL6 CCR10 CCR3 CCR8 CD19 CD2 CD38 CD3D CD3E CD79A CD8A CD8B CTLA4 CXCL13 CXCR5 FOXP3 GATA3 GZMB IL12RB2 IL13 IL17A IL21 IL21R IL23R IRF4 LAG3 STAT1 STAT3 STAT4 STAT5A STAT5B STAT6 TGFBR2
Column: DataSheet1.docx-2-Gene_marker
Caption: Click here for additional data file

Paper: PMC9580937
